Gene lists read by software from the paper's tables and supplementary files (Rummagene). Names were converted to human gene symbols, whatever the organism studied; row order is not kept.

Genes (489): CCT3, EIF5A2, SMAD2, RTCB, KIF15, RAP1GDS1, MTPAP, FLOT1, OPRPN, MYH10, GTF3C5, H2AZ2, DDX19B, TTC29, KATNB1, UBE2M, POTEE, CAT, PKN3, YARS1, RPL34, ASGR1, RPL10, DEFA1, CSDE1, G3BP2, ELANE, GTF3C3, GGCT, LIG3, DCP1B, DMBT1, MYBBP1A, MICALL1, XRN1, LDHB, FEN1, VARS1, YTHDF2, MYO1D, NOM1, MIF, LRP1B, CNOT7, APOD, DDX5, MARF1, RNF214, PIGR, PRMT5, LDHA, ADAR, RAI14, SERPINB3, AAAS, DBN1, CPA4, PDLIM7, NUP107, SUMO1, TMPO, TSLIG3A, GSPT1, GDPD3, PLOD3, STXBP4, ARCN1, LSM14A, CAD, RFC2, CFAP36, EIF3F, SRSF7, MPO, NUP205, HAL, YWHAE, KIFBP, BRIX1, FHL1, CKAP2, PSMA4, IKBKB, MYL6, RPS27, NFXL1, A2M, NLN, AHSG, EIF3E, CTSG, BUB1B, H1-6, SKIC3, CAPZB, STRAP, BUD31, PEF1, PSMD11, RBM14, ASPRV1, NUP160, GLYR1, LIMD1, PRKRA, NOP58, STOML2, ZC3H7B, USP34, HSPA9, RHOT2, SEC13, ACP1, SASS6, HACD3, MTCL2, NACA, DDX54, PABPC4, ANP32E, RBM12B, TUT4, RO60, CHCHD3, IMPA2, LGR4, IFT140, LTN1, NOLC1, DNAAF5, PHLDB2, LVRN, DKC1, SVIL, LZTS2, NUFIP2, BPIFA1, POLD2, ALOX12B, CNOT9, KHDRBS1, GNAS, DARS1, EIF3D, RANBP1, MYH9, FAM120A, MMS19, ACTN1, IARS1, RPL27A, EPRS1, H2BC11, DCP2, CPNE3, CCT8, EIF3C, SAMM50, NUP155, RUVBL1, MYO1E, CCDC138, CIT, SDR9C7, DNAJA2, HSD17B4, MKRN2, ABCE1, NOL6, EDC4, AK9, ANXA1, FHL2, DDX20, S100A7, DSTN, GNL3, ITGAX, CST1, ETFA, CEP55, EIF2A, TAC1, APOA1, SUMO2, PFN2, DNAJB6, RFC4, S100P, MGST2, EBNA1BP2, LIN28B, MYO6, KEAP1, STAU2, HELZ, UHRF1, TLN1, EIF4G2, DDX1, MYO1B, SYNCRIP, H2AC1, CAPRIN1, PRC1, DDX39A, ATIC, CST2, LCN2, EEF2, FUBP3, MACF1, ZFR, IGF2BP2, POLR2B, USP10, OSBPL8, VDAC1, HADHA, CCT7, KRR1, ATAD3B, AFDN, TNC, VDAC3, HAUS7, HNRNPLL, GCC2, NPM3, RPS3A, ACTN4, DHX30, UBE2I, UACA, PSMB2, GATD1, TFCP2, TNNI3, MTX3, NUP85, PSMB5, NOC4L, EIF6, SNW1, PSMD13, PPP1CA, LIMA1, PKP1, CANX, TRIP6, UQCRC2, HSP90AA1, GAPDHS, TTF2, ANXA2, HDAC1, RANBP2, GART, RNH1, HJURP, PSMC3, IPO8, CTPS1, PRR4, GAPVD1, PSMA5, TMOD3, RPS24, BRAT1, CDC37, NUP214, TALDO1, ZNF512, NXF1, SERPINB8, FXR2, FMR1, BCKDK, CORO1C, PLK1, VDAC2, NSUN2, CSNK1E, CHCHD6, CDK1, LARP4, PARD3, DYNLL1, SUB1, RPL6, ASAH1, HSP90B1, ARPC4, CTNND1, LTF, JCHAIN, PSMA7, TBK1, ACLY, ARMC6, LARP1, GCN1, TBC1D9B, MRPL47, CA2, SPTBN1, CNOT2, U2AF1, PRIM1, EIF4G1, TELO2, MAGED4B, PPA1, S100A16, GPSM1, POLR2C, UNC45A, ANKFY1, SMC4, SMN1, HBA2, ELAVL2, WDCP, ENTR1, ASCC3, EIF3B, SRM, DNAJA1, PDCD6, GRIN2D, SEH1L, COLGALT1, TRIP4, EZR, RDH8, ARF6, EIF4A2, STUB1, TNPO1, TRIM25, MRPL27, H3-3B, USF3, EEF1G, MON1B, SCGB1D1, IDE, ADSS2, TTK, PLAA, EDC3, ZC3HAV1L, IQGAP3, MYO1C, YBX3, TKT, IGF2BP3, ZNF598, HSPBP1, TASOR, NUP93, ABCD3, NUP42, CACNA2D1, NUP98, THOC6, QKI, WDR91, GNAI2, NOSIP, NCDN, TSPAN10, FGB, PSMB3, ATXN2L, EWSR1, RAVER1, PLS3, COPA, TCP1, RANGAP1, NUP133, MRE11, SPRR2E, LUZP1, DHCR7, DSC3, TRIM28, CST6, CHMP4B, ANKRD18B, CNOT1, PLBD1, EIF5, UPF1, SKP1, DYNC1H1, MKI67, LBR, FLNB, AIFM1, MTHFD1, POF1B, SPTBN2, MTX2, SCGB1D2, MOV10, RPS4X, NBEAL2, CLTC, TNPO3, PTPRK, GEMIN4, PEG10, ATRIP, THUMPD3, IPO7, FXR1, CNOT3, TUBGCP2, PUM1, AARS1, TRPM2, TSPO, G3BP1, DDX41, SCGB2A1, ATXN10, ZNF268, FASN, TRIM65, PRPF6, IKBKG, PURA, XPO5, NUMA1, PDXDC1, ZCCHC3, CASP12, PSPC1, RBFOX2, SBSN, WDR18, KIF7, TRIM32, PSMA6, ZG16B, EIF2S3, CIP2A, MPRIP, TTLL12, IRAK1, IRS2, RCC1, NKRF, MGST3, FGG, RRP7A, RPS12, HNRNPD, PCM1, NRARP, SPTAN1, HNRNPR, GOPC, NMD3, CKB, KIF4A, MYL12A, APC, HECTD1, ELP2, MAGOHB, CSTB, IPO5, LSM12, SMPD4, DHX36, MSTO1, CSF2RB, CASC3, ABCF2, BUB3, PTPN1, ZC3H7A, DCP1A, CKAP5, POP1, ECPAS
Column: mmc1.xlsx-SG_and_mFA_core_proteins-G3BP1-GFP_all
Caption: Table S1. Details of stress granule and mutant FUS assembly core proteomic datasets and their comparison with public datasets

Genes (473): LARP4B, WDR33, HNRNPH2, HSPBP1, ACTN4, PDLIM5, MMS19, ERICH3, NOL8, SNRPA, EWSR1, SAFB, PPA1, SLIT2, EEF1G, PRRT3, COLGALT1, CCAR2, CAPRIN1, RBM10, NCOA5, XPO5, BRIX1, TDRD3, CNOT10, HNRNPDL, ZC3H7B, MTHFD1, TOE1, DDX5, DARS1, FARSB, SRSF7, DEFA1, EDC3, RBM6, RPS29, LDHA, ZCCHC8, SPTBN1, RAI14, AAAS, CLTC, CHCHD3, RPL23, ZNF598, CIP2A, FOCAD, SMN1, PFN2, ATAD3B, FXR1, RUBCNL, DKC1, CPSF4, GATD1, XRCC5, PAN2, MRPS7, KLHL12, SEC16A, SCAF8, CTPS1, RPL10, CSNK2A1, SUMO2, USP9X, CCT8, EIF3E, DDX41, MRPS27, SEH1L, PRR4, UPF1, MYO1C, MYO1B, SRSF6, EEF2, PMFBP1, HSPD1, FAM120A, ZZZ3, PLOD3, HNRNPUL1, MYO1D, SLC12A7, RANBP2, EIF3D, SASS6, SYPL1, SMN2, SYNCRIP, GNL2, WDR77, GEMIN4, ATXN2, IGF2BP3, RPL14, PRMT5, HDLBP, POLR2A, NSUN2, CPSF1, DCP1A, MRPL21, NUP133, EIF5A2, MRPS2, ASCC1, SKIC3, NUP93, EIF2AK2, GTF2H2, JAK1, RTCB, RACGAP1, DDX1, EIF2A, TNC, EIF3H, SYMPK, THOC1, TMEM33, MTPAP, TSLIG3A, HNRNPD, RBM7, ENY2, NCBP2, TCP1, PABPC4, GAR1, MIF, RPN1, DNAAF5, MAGOH, NXF1, YBX3, BOLA2, APOD, EIF2S3, PSPC1, AIFM1, FUS, RRP7A, XRN1, PURA, POLDIP3, SCGB2A1, SPTAN1, CSF2RB, TSR1, UGT2B15, GNAO1, RPS23, CSDE1, PRC1, MKI67, HBA2, TTLL12, EXOSC3, HSP90AA1, COIL, ATXN10, GEMIN2, SLC25A1, SRRT, MRPS9, ADCY10, NKRF, PRKRA, GRSF1, AGBL1, DDX28, NAA40, KHDRBS3, RFC2, GPATCH4, AP2B1, GCC2, PACSIN3, H3-3B, KHSRP, MOV10, TSKS, B3GALT6, YME1L1, KRR1, GRB2, SPTBN2, AKAP8, APOBEC3C, COPA, YTHDF2, OLFML2A, EIF4E, ZFR, H2BC11, LTF, MYO1E, EIF4B, ZC3HAV1, SF3A2, ASPH, MRPS34, RARS1, TELO2, MRPL41, MYO6, DHX57, IGF2BP2, PSG11, IARS1, MRPS23, RPS4X, TMPO, PYCR2, LARP1, NUDT16L1, SF3A1, IPO7, CDK1, ASCC3, SMCHD1, EIF6, ZCCHC3, YLPM1, RPL38, PUM1, PHF5A, PRDX4, EIF3F, RPS27, RPS3A, CCT2, RPS24, CA2, UQCRC2, SF3B5, ZC3H7A, URB1, PRPF6, FASN, GRHL3, LIMA1, SNRPG, EBNA1BP2, DSTN, SDHB, SERPINB3, CTNND1, GEMIN5, NUMA1, MRPL17, RPL6, AGO2, IPO5, MCRIP1, AIMP2, AVEN, ASCC2, CAPZB, MTX2, MSH6, DHX15, RPL34, DOCK7, GLYR1, RFC4, CSTF1, DDX52, RBM3, COXFA4, DHRS2, ACIN1, RNH1, MKRN2, CCT3, FIP1L1, DUSP11, EIF4G2, AHSG, CHERP, PSMA4, DHX36, CKB, BCAS2, FXR2, GEMIN6, UBE2I, SUGP1, RTRAF, SRSF9, STAU1, PEF1, FAU, NUP155, RPS12, EIF3C, SND1, SF3B4, RAVER1, HNRNPA3, DCP1B, DHX30, HACD3, MYCBP, RNF214, FMR1, PRRC2C, RPS27L, CNOT2, CPSF7, FARSA, OTUD4, PARD3, EDC4, NUDT4B, UBA1, TRIP6, CDK7, NOL6, URB2, HNRNPLL, U2SURP, MRPL23, POLR2B, RPL37A, LARP1B, RBM25, CKAP2, TTK, SNRPF, BCKDK, TIAL1, NUCLEOLIN, CAD, ADAR, TARS2, MYBBP1A, NPM1, RNPC3, MCM4, POLR2E, HNRNPK, DAP3, STRAP, SF3B3, CNOT9, MGST3, ATXN2L, RIOK1, TRIP4, U2AF1, FYTTD1, FAM120C, EIF3L, MYL6, MTERF3, DNAJA2, RFC1, DDX24, SNRPC, EIF3I, BUD31, PDCD7, ZNF207, THOC2, MSI2, TMOD3, TRUB2, LARP4, RBM39, UNC45A, GIGYF2, EIF4G1, NEFL, CIRBP, CNOT7, MRPS28, CASC3, LYRM2, SLC25A11, NUP205, BRAT1, MRPL39, RUVBL1, MRPL43, HEATR5B, PEG10, CNOT1, GNL3, EIF3K, KEAP1, EXOSC6, KHDRBS1, RPS27A, TNPO3, LSM12, SNW1, MRPL47, CYP2R1, EIF3A, NCBP1, EIF3G, RPL39, DAZAP1, FUBP3, DDX54, TSLIG3B, EIF4A2, MYH9, NOC4L, DNAJB6, PPP1CC, ABCF2, NACA, LENG8, NUFIP2, VIRMA, NEURL4, PTBP3, SBSN, EIF3M, G3BP1, G3BP2, DNAJC10, RBM15, DDX20, NUP98, POP1, PPP1CA, RBM17, RCC2, TOP3B, PDCD6, SNRPB2, WDR6, SAMM50, ANXA2, NFXL1, HNRNPR, FLNB, PPAN, THOC6, ACP1, ELAVL2, DRG1, LBR, TRIM25, HELZ, SUB1, NOLC1, LIN28B, CPSF6, STUB1, TARBP2, CASP12, CPNE1, SKIC8, YWHAE, CSTF2, CPNE3, MYH10, GEMIN8, TFIP11, ERCC2, SMNDC1, USP10, RBM14, CFAP20, EIF3B, DHX40
Column: mmc1.xlsx-SG_and_mFA_core_proteins-FUS_R522G_-GFP_all
Caption: Table S1. Details of stress granule and mutant FUS assembly core proteomic datasets and their comparison with public datasets

Genes (234): SUMO2, GNL3, NUP155, FASN, PDCD6, EIF3F, DNAAF5, EWSR1, RANBP2, PRR4, LTF, RPS4X, CSF2RB, NUFIP2, SNW1, MYO1E, MYO1B, PARD3, AHSG, EIF3D, UQCRC2, GEMIN4, IGF2BP3, MYO1C, LIN28B, RTCB, PRMT5, TCP1, NOC4L, CKB, CASP12, SKIC3, PABPC4, DDX54, CLTC, ATAD3B, TNPO3, NOLC1, EEF2, TRIP6, UPF1, CCT8, USP10, HBA2, YWHAE, CHCHD3, HNRNPLL, MRPL47, ACP1, DARS1, CNOT7, CTPS1, EDC4, DHX36, IPO5, STUB1, ABCF2, MOV10, PRC1, STRAP, GLYR1, PURA, NUMA1, MYBBP1A, RNH1, EIF6, PUM1, EIF3B, DSTN, MYH10, PPA1, TSLIG3A, BCKDK, ANXA2, CTNND1, CASC3, KHDRBS1, LBR, SPTBN1, DDX20, HNRNPR, LARP1, RUVBL1, FMR1, RRP7A, MYO1D, UNC45A, DEFA1, H2BC11, ZC3H7A, RPS24, DNAJA2, GATD1, EIF2A, ATXN10, DCP1A, RPL6, PSPC1, ASCC3, DNAJB6, RPS12, CAPZB, ZC3H7B, CAPRIN1, MTHFD1, FAM120A, CAD, POP1, MYH9, GCC2, FLNB, IPO7, LDHA, DKC1, DDX1, PSMA4, NUP133, TMOD3, RBM14, AAAS, MTX2, RPS27, TNC, G3BP2, HSPBP1, HSP90AA1, DDX5, NACA, UBE2I, MYO6, CPNE3, TMPO, RPS3A, YTHDF2, PEG10, MYL6, G3BP1, XRN1, RNF214, RPL34, EBNA1BP2, ATXN2L, APOD, ADAR, RAI14, NXF1, SYNCRIP, PFN2, BRIX1, BUD31, CSDE1, PRPF6, LARP4, KEAP1, ACTN4, U2AF1, EIF2S3, EIF4A2, ZCCHC3, TRIM25, CCT3, YBX3, XPO5, CNOT1, HELZ, PLOD3, LIMA1, MIF, PEF1, EEF1G, MKI67, TTK, NSUN2, NUP98, SEH1L, MMS19, TELO2, MTPAP, EIF4G2, COLGALT1, SUB1, NUP93, COPA, EDC3, AIFM1, LSM12, SRSF7, PRKRA, MKRN2, CNOT2, CKAP2, DDX41, TRIP4, BRAT1, MGST3, KRR1, THOC6, ELAVL2, HNRNPD, HACD3, NKRF, SAMM50, SBSN, EIF5A2, SPTAN1, SCGB2A1, CA2, FUBP3, ZNF598, TTLL12, SMN1, RPL10, RFC4, FXR2, IGF2BP2, SERPINB3, IARS1, NOL6, POLR2B, PPP1CA, CIP2A, DCP1B, SASS6, NUP205, CNOT9, RFC2, FXR1, EIF4G1, RAVER1, DHX30, ZFR, SPTBN2, H3-3B, CDK1
Column: mmc1.xlsx-SG_and_mFA_core_proteins-Overlap
Caption: Table S1. Details of stress granule and mutant FUS assembly core proteomic datasets and their comparison with public datasets

Genes (307): ATP5F1B, RALY, NHP2, PIP, YBX1, WDR3, EMG1, TFAM, RPS11, EIF4A1, JUP, MATR3, RPL35A, RPS10, RPS25, SF3B1, RPS8, WDR46, PITPNB, RPS6, MAK16, HNRNPAB, SNRNP200, ABT1, PKM, H2AC21, ATAD3A, HBB, RPL28, DDX21, SLPI, TGM3, SNRNP40, DSC1, SUGP2, BOP1, PRKDC, MCM7, RPL30, PPP1CB, DDX3X, H4C1, IMP3, NCCRP1, AURKB, TJP1, RPL13A, CCDC158, SNRPD3, TUBB4B, HSPB1, GSDMA, S100A8, HNRNPH3, HNRNPC, DDX18, SLC25A6, RPLP2, DHX9, RAB6B, RPS21, RPS17, TENM3, NGDN, F2, UBC, FABP5, H2AC4, PGAM5, RPL5, RPS28, PCNT, BMS1, LGALS7B, LOC102724159, DCD, RBMX, MRTO4, HNRNPA1, YWHAQ, MACROH2A1, CENPV, HNRNPH1, SF3B6, RPL35, H1-2, ENO1, RRP9, UTP11, RPL7, RPLP0, DDX39B, KPRP, RPL23A, RPL27, NOL7, RPS15A, PNO1, HBA1, ESF1, SRSF1, RRS1, FBL, RIF1, S100A14, RPL24, IGF2BP1, ARMCX4, SNRPE, EPPK1, SSBP1, HNRNPM, NEFM, PLEC, RPL15, S100A7, PKP2, RPL13, RPS2, XRCC6, LMNB1, IMMT, LYZ, PSMB4, RACK1, ECM1, ATP5F1A, EIF2B5, RPL4, RAN, PHGDH, PRPF8, HEATR1, SAFB2, NOP56, DDX56, RPS18, SLC25A5, CBX5, EEA1, RBM28, CGN, HNRNPR, DNTTIP2, FCF1, NOL11, TP53, KIF23, ZNF326, DMD, RPL7L1, TBL3, HNRNPL, RPL9, LGALS7, SF3B2, DSP, H2AC12, RPL18A, PTBP1, MROH2A, RPS3, BAZ1B, NOP2, PRDX3, HNRNPUL1, RPS16, LACRT, UTY, PFN1, CBX3, RPL29, SPRR1A, RRP1B, CTSD, SFPQ, MSH2, SERPINA12, ESCO2, BRIX1, IMP4, TXN, AATF, DNMT1, H2AZ1, CD2AP, HSP90AB1, AHCY, SMC1A, INA, RPL36, UTP3, TUBB, AZGP1, ERH, SRSF5, UTP15, RPL22, HNRNPA0, KIF14, SLC25A3, RPL17, BLMH, H1-0, RPS5, LYST, RPS20, RPL32, ARG1, WDR12, VIM, PES1, RPL3, H1-10, ELAVL1, USP27X, DCAF13, PABPN1, LMNA, TRA2A, NAT10, KPLCE, SRSF3, RPL8, SNRPN, UTP4, FLG, CUL3, PSMB6, RPF1, SFN, RPS7, LDHC, WDR36, TARDBP, RBM8A, TUFM, SNRPA1, FLG2, EMD, GAPDH, RPS14, YWHAZ, BYSL, ACTL6A, FLNA, IMPDH2, RSL24D1, RPSA, RPL10A, HNRNPF, PPIA, SNU13, DSG1, RPL7A, SERPINB12, NSA2, ILF2, EIF4E2, PABPC1, RPL11, MFAP1, SRSF10, CFL1, WDR43, HRNR, RPL12, PTGES3, RPS26, RCL1, CHTOP, DDX17, LCN1, HNRNPA2B1, WDR74, PRDX1, LMNB2, SNRPD1, RPA1, CSTA, CBX1, PRPF19, ZC3H14, PDCD11, RPF2, DSG2, BANF1, PHIP, RPS13, PPP2CB, RSL1D1, UTP14A, RPL21, RAD21, RPL18, NIFK, SNRPD2, EEF1A1, DPYSL5, PCBP1, CASP14, RPL31, RPS19, RPS9, EIF4A3, GSTP1, RUVBL2
Column: mmc1.xlsx-SG_and_mFA_core_proteins-GFP_Background
Caption: Table S1. Details of stress granule and mutant FUS assembly core proteomic datasets and their comparison with public datasets

Genes (363): PSMD11, MKRN2, TMOD3, CLTC, ABCF2, HNRNPR, CNOT2, MKI67, USP10, PEG10, U2AF1, NUP98, EIF3E, DCP1B, ANKFY1, MGST3, IRAK1, RDH8, NUP160, KIF7, UBE2M, TMPO, DDX39A, EIF5, EIF5A2, WDCP, RPL27A, DSTN, NUP205, ARMC6, SNW1, GTF3C5, PRC1, STXBP4, IARS1, ACP1, NPM3, ANXA1, NMD3, MYH10, MYL6, RBM14, UHRF1, RANGAP1, CKB, IKBKB, SKP1, DARS1, MOV10, MTPAP, HDAC1, HNRNPD, SAMM50, LARP1, RANBP1, YBX3, BUB1B, PDLIM7, MACF1, GNAS, ATRIP, PTPRK, CCT7, POLR2C, PRMT5, IQGAP3, LGR4, MICALL1, NKRF, YWHAE, TUT4, RPL34, FXR1, RPL6, MTX2, RFC4, SPTAN1, CAPZB, ATXN10, ASGR1, BUB3, CCT3, CSF2RB, ACLY, KIF4A, USP34, MON1B, PTPN1, MYO1E, ARCN1, DHX30, IKBKG, EPRS1, CSDE1, TRIP4, HSPA9, DNAJA1, LARP4, PARD3, UNC45A, ANP32E, KRR1, PLOD3, CKAP2, LZTS2, EIF3C, FMR1, CORO1C, UPF1, MTHFD1, DDX41, GCN1, KEAP1, NOL6, FUBP3, MYL12A, SUMO1, RPL10, TTK, MYO1C, FLOT1, POLD2, DNAJA2, ZFR, EIF4A2, CAPRIN1, SPTBN1, TRIM32, RRP7A, ZCCHC3, CIT, PPA1, FHL1, ANKRD18B, MAGED4B, SPTBN2, SEC13, CTNND1, AARS1, BRIX1, KATNB1, KIF15, CANX, XPO5, H2BC11, RPS27, AFDN, CNOT3, FLNB, TSLIG3A, ADSS2, NCDN, LIMD1, ECPAS, CDK1, SMN1, NSUN2, VARS1, STUB1, EIF2S3, NOLC1, TTLL12, TRIM28, DEFA1, LVRN, CNOT1, NOM1, CCDC138, PLK1, DHX36, COPA, TELO2, CACNA2D1, EEF2, PABPC4, CDC37, DDX19B, GSPT1, RNH1, FAM120A, RPS4X, RNF214, BUD31, RAVER1, MAGOHB, NUP133, EIF2A, ZC3H7A, EIF6, HSPBP1, PRIM1, LSM14A, PSMC3, MYBBP1A, GART, G3BP2, NUFIP2, XRN1, RTCB, CEP55, ANXA2, PSMA4, EIF3B, ADAR, SRSF7, HSP90AA1, DNAAF5, HECTD1, MIF, IRS2, PUM1, AAAS, MARF1, COLGALT1, POP1, POTEE, POLR2B, SASS6, PDXDC1, CCT8, YARS1, PLAA, FXR2, GOPC, GAPVD1, OSBPL8, CFAP36, RANBP2, GATD1, SUB1, MYO6, DNAJB6, ZC3H7B, GNAI2, NFXL1, EDC3, LIMA1, MSTO1, PDCD6, DKC1, ATXN2L, LDHB, SMC4, DYNC1H1, STAU2, TNPO3, PFN2, THUMPD3, MYH9, DBN1, ABCE1, ZNF598, DDX20, DCP2, KIFBP, SMAD2, LTN1, GLYR1, IPO7, CAD, EBNA1BP2, GEMIN4, GPSM1, NUP155, ELP2, RFC2, DDX1, EEF1G, ACTN4, AIFM1, GNL3, EDC4, CA2, WDR18, MPRIP, ASCC3, SKIC3, DYNLL1, RO60, ACTN1, CNOT7, CHMP4B, CTPS1, BRAT1, FASN, TTF2, PSPC1, DCP1A, RAP1GDS1, ARPC4, IGF2BP2, CKAP5, ATIC, ZNF512, THOC6, RHOT2, NUP42, IGF2BP3, HADHA, RAI14, EIF4G2, TFCP2, MYO1B, NXF1, UACA, RPS12, ATAD3B, EIF4G1, PKN3, LUZP1, RBM12B, HAUS7, ENTR1, NUP93, TCP1, IPO8, APC, H1-6, NLN, NUP107, TRIP6, RPS3A, CHCHD3, LIG3, UBE2I, TRIM25, MMS19, CIP2A, CHCHD6, TUBGCP2, FEN1, HBA2, TRIM65, SVIL, NOSIP, HELZ, STRAP, NUMA1, ARF6, CSNK1E, SRM, EIF3D, HSP90B1, PPP1CA, VDAC2, TNC, IPO5, PCM1, RUVBL1, PRPF6, TNPO1, DDX54, G3BP1, GCC2, HNRNPLL, SUMO2, HACD3, H2AC1, MTCL2, ELAVL2, MYO1D, TBK1, ZC3HAV1L
Column: mmc1.xlsx-SG_and_mFA_core_proteins-G3BP1-GFP_set1
Caption: Table S1. Details of stress granule and mutant FUS assembly core proteomic datasets and their comparison with public datasets

Genes (190): U2AF1, RTRAF, H2BC11, EIF5A2, RPL6, RPL10, MTX2, PEG10, NUP93, DCP1B, TMOD3, SPTAN1, UBE2I, PEF1, CKB, TMPO, B3GALT6, DSTN, DNAAF5, RRP7A, ACP1, MMS19, STRAP, DARS1, MRPL47, MYO1C, DNAJA2, RPS27, EIF4G2, RBM14, NUMA1, NUP155, YWHAE, MOV10, MYH9, RUVBL1, TRIM25, LTF, IGF2BP3, HBA2, STAU1, ZC3H7B, SYPL1, TRIP6, HSPD1, CHCHD3, STUB1, BRAT1, PACSIN3, XPO5, CFAP20, ANXA2, PRPF6, PPA1, PDLIM5, TTK, PDCD6, TNC, ACTN4, CA2, NUP133, PRC1, BRIX1, JAK1, ZC3H7A, FXR2, EDC4, LIMA1, ZNF598, GNL3, EIF4A2, CCT8, GLYR1, MRPL23, MTHFD1, FXR1, CKAP2, IGF2BP2, EDC3, XRN1, DDX28, AAAS, CTNND1, APOD, DDX41, EEF1G, G3BP2, FMR1, DDX1, MYO1B, RANBP2, ZCCHC3, MYO1E, KEAP1, PPP1CC, PABPC4, PYCR2, PARD3, CAD, NUFIP2, CCT3, FAM120A, ATXN2L, DCP1A, MCM4, IPO5, PSPC1, GEMIN4, DDX20, TELO2, NUP205, RCC2, CAPRIN1, EBNA1BP2, TNPO3, SPTBN2, SPTBN1, MYL6, COPA, SMN1, PSMA4, TSLIG3A, NCBP1, COLGALT1, DEFA1, RPS4X, LARP4, GNAO1, MYO1D, SND1, RPL23, CNOT1, EEF2, DNAJB6, RPL38, MKRN2, UPF1, NOL6, SCGB2A1, RNF214, RPS3A, PRMT5, IPO7, RAI14, CTPS1, RUBCNL, FLNB, H3-3B, TOP3B, NOC4L, S100A7, NSUN2, DHX36, CASP12, CAPZB, MKI67, PUM1, MGST3, UNC45A, SBSN, EIF2S3, SASS6, PFN2, NOLC1, PPP1CA, DDX54, EIF6, GCC2, NUP98, DHX30, HNRNPD, HSPBP1, MIF, HNRNPR, CIP2A, HSP90AA1, DHRS2, SUMO2, RNH1, MYH10, MYO6, AHSG, FASN, TTLL12, MYBBP1A, PLOD3, CLTC, CDK1, EIF2A, DNAJC10
Column: mmc1.xlsx-SG_and_mFA_core_proteins-G3BP1-GFP_set2
Caption: Table S1. Details of stress granule and mutant FUS assembly core proteomic datasets and their comparison with public datasets

Genes (243): GDPD3, VDAC3, ATRIP, MTX3, GRIN2D, HSP90AA1, ASAH1, AAAS, SPRR2E, MRE11, PSMA5, SEH1L, MGST3, MTX2, EBNA1BP2, AHSG, ALOX12B, NOL6, SBSN, RCC1, MRPL27, RPL6, LTF, DDX5, KHDRBS1, CA2, NUP133, ZC3H7B, DDX20, SPTBN1, ARPC4, PSMA4, SDR9C7, IDE, TNNI3, POF1B, HAL, SAMM50, FUS, TMPO, CST1, PRR4, PPP1CA, DDX54, SMPD4, NUP85, NUP93, EIF3C, IGF2BP2, RPS3A, EIF6, UQCRC2, TRPM2, HBA2, OPRPN, ZCCHC3, SCGB1D1, NUP214, LRP1B, PSMD13, PLS3, CNOT9, RTCB, NUP205, EIF4G1, PRPF6, STAU2, PSMA7, H1-6, G3BP2, PSMA6, LDHB, SCGB1D2, QKI, CPA4, TSPO, CKB, NUP160, PKP1, YTHDF2, PUM1, FGG, APOD, CCT3, TLN1, CHMP4B, ZC3H7A, AK9, WDR91, PLBD1, RPS4X, MYO1E, FXR2, PHLDB2, GGCT, PSMB5, HNRNPD, DHX36, TKT, MKRN2, DDX41, UPF1, SPTAN1, EEF1G, PEG10, NXF1, YARS1, RAVER1, MAGOHB, G3BP1, DEFA1, SERPINB3, MOV10, MYL6, CST6, ANXA2, GNL3, NUP107, ASPRV1, NBEAL2, LBR, BPIFA1, USP10, IFT140, A2M, RFC2, STOML2, LIMA1, ELAVL2, H2AZ2, GEMIN4, YWHAE, RPL10, NUP98, DDX1, HSPA9, ATXN2L, TSPAN10, RANGAP1, TSLIG3A, MRPL47, MYL12A, RPS24, NACA, USF3, SEC13, ADAR, RBM14, LARP1, CTSG, ETFA, S100A16, PSMB2, MGST2, EIF3F, GCC2, HACD3, FXR1, DARS1, H3-3B, MYH9, HJURP, DHCR7, RNH1, CASC3, FAM120A, GAPDHS, TAC1, NOC4L, CLTC, EWSR1, CAT, FGB, NUFIP2, ELANE, TBC1D9B, DSC3, RANBP2, NOP58, MYH10, DHX30, ZNF268, PEF1, IMPA2, MKI67, H2BC11, LIN28B, CHCHD3, SYNCRIP, CAPRIN1, ITGAX, DKC1, PSPC1, DMBT1, PRKRA, EDC4, WDR18, LARP4, ZG16B, JCHAIN, RPL27A, TTLL12, RRP7A, LSM12, TALDO1, GTF3C3, CST2, CPNE3, EIF3B, NUP155, HSD17B4, RPS27, VDAC1, PABPC4, FMR1, CSDE1, RFC4, APOA1, TASOR, RPS12, RNF214, BCKDK, RUVBL1, CASP12, SERPINB8, LDHA, SCGB2A1, PURA, ABCD3, IGF2BP3, PIGR, TNC, TTC29, FHL2, PSMB3, NRARP, LCN2, RBFOX2, EZR, CSTB, MPO, S100P, FUBP3
Column: mmc1.xlsx-SG_and_mFA_core_proteins-FUS_R522G_-GFP_set1
Caption: Table S1. Details of stress granule and mutant FUS assembly core proteomic datasets and their comparison with public datasets

Genes (376): RNF214, TSR1, ACIN1, RBM15, MRPS2, DUSP11, EWSR1, RPL38, CPNE1, EIF3K, XRN1, NUFIP2, PMFBP1, TSLIG3A, LIN28B, GPATCH4, RRP7A, HELZ, MRPS28, RPL37A, U2SURP, YLPM1, CLTC, CTPS1, NOL6, SMNDC1, EIF2A, NOC4L, ACP1, NKRF, FARSA, RBM17, DOCK7, TOE1, SERPINB3, LENG8, HNRNPD, CPSF4, POP1, SRSF7, TRUB2, SLC12A7, AVEN, SF3A2, FUS, TTLL12, URB1, TIAL1, TSLIG3B, HNRNPR, ZCCHC3, CPSF6, KLHL12, SEC16A, NOL8, DDX41, GRHL3, ZFR, MYO1E, EIF3E, DHX40, FXR2, PRRT3, ENY2, DDX1, SRSF9, RNPC3, LSM12, SF3B5, HNRNPUL1, CNOT9, ZCCHC8, SMCHD1, THOC2, B3GALT6, TCP1, CAD, RPS27, ASCC3, OTUD4, PEG10, ZNF207, POLR2A, KHSRP, EEF2, WDR77, RBM10, ZC3HAV1, POLR2E, CSF2RB, MSH6, SUGP1, CTNND1, IGF2BP3, CPSF1, TDRD3, RBM14, SF3A1, CKAP2, SUB1, POLDIP3, MRPL17, NUDT4B, TARBP2, GCC2, EDC4, EIF3B, RPS27A, GTF2H2, PAN2, TMPO, H3-3B, CYP2R1, SKIC8, ZC3H7A, THOC6, HDLBP, WDR33, RPS12, CNOT7, NEFL, MRPS7, RBM6, PABPC4, RFC4, SLIT2, PRRC2C, ATXN10, UQCRC2, PPP1CC, DNAAF5, DDX54, RPN1, RTCB, RPL14, SEH1L, ELAVL2, GAR1, SRSF6, CFAP20, PUM1, EIF3D, STRAP, CHERP, URB2, GEMIN2, NXF1, HNRNPK, FOCAD, CNOT2, RPS4X, MRPL21, YBX3, GATD1, MOV10, GRSF1, USP9X, GEMIN8, TMEM33, NFXL1, ABCF2, CNOT10, RAVER1, PDCD7, KHDRBS3, EIF4E, MSI2, AP2B1, YTHDF2, RPL6, RFC2, NCBP2, DDX24, DHX30, MCRIP1, MYCBP, AIFM1, ERICH3, ERCC2, UBA1, CASC3, THOC1, TFIP11, SNRPB2, CSDE1, ASPH, CKB, DAP3, PPAN, SYNCRIP, RPS27L, LARP1, ZNF598, EIF3G, FMR1, EIF2AK2, GEMIN5, HBA2, NUMA1, HNRNPDL, RPS29, RPL34, RPS23, TSKS, CDK7, AIMP2, SNRPC, DDX20, ATAD3B, NCOA5, MRPS34, PYCR2, MRPL43, SMN2, NSUN2, RPL10, PURA, WDR6, RBM39, EIF3M, CCT2, RACGAP1, ZC3H7B, ADAR, SYMPK, COIL, COXFA4, EIF3C, SLC25A1, DSTN, EXOSC3, SAMM50, BCKDK, MRPS23, DDX52, TRIP4, XRCC5, SNRPG, DHX57, HNRNPH2, AGO2, HEATR5B, MRPL41, FYTTD1, RPL39, FARSB, EIF4A2, DKC1, AAAS, MRPS27, CAPRIN1, SNRPF, HNRNPA3, SF3B4, LYRM2, EIF5A2, PRPF6, G3BP1, DHX15, PSG11, EIF3A, PHF5A, NEURL4, EIF3I, SDHB, COPA, CCAR2, MIF, GEMIN6, RNH1, LBR, CIRBP, LARP1B, RARS1, DAZAP1, SLC25A11, BCAS2, MRPS9, RBM7, IARS1, ADCY10, MTERF3, AKAP8, PRR4, NUDT16L1, USP10, MTPAP, NPM1, LDHA, SKIC3, DARS1, DRG1, APOBEC3C, ZZZ3, EIF3F, BRIX1, ASCC1, POLR2B, VIRMA, FUBP3, ATXN2, BOLA2, RIOK1, GNL3, PTBP3, EIF4B, UPF1, CNOT1, RCC2, SAFB, NAA40, G3BP2, CSTF1, PDCD6, TARS2, SNRPA, MYO1D, MYBBP1A, CSNK2A1, SRRT, RPS24, SNW1, RPS3A, CSTF2, SF3B3, NUCLEOLIN, KHDRBS1, YME1L1, MKRN2, SCAF8, RFC1, EIF3L, NACA, DEFA1, DDX5, CASP12, RBM25, PSPC1, ASCC2, HACD3, IGF2BP2, FXR1, TRIM25, GIGYF2, CPSF7, FAM120C, NCBP1, ATXN2L, LARP4, IPO7, GRB2, MRPL39, OLFML2A, GNL2, FIP1L1, EIF4G2, PRKRA, YWHAE, EXOSC6, DNAJC10, MAGOH, PRDX4, EIF3H, CPNE3, KRR1, PPP1CA, AGBL1, FAU, FAM120A, FASN, BUD31, HNRNPLL, UGT2B15, LARP4B, RBM3, EIF4G1
Column: mmc1.xlsx-SG_and_mFA_core_proteins-FUS_R522G_-GFP_set_2
Caption: Table S1. Details of stress granule and mutant FUS assembly core proteomic datasets and their comparison with public datasets

Genes (124): GEMIN8, RPL6, BRIX1, YTHDF2, STAU1, ADAR, FAM120A, RRP7A, YBX3, SRSF7, DDX28, EBNA1BP2, UPF1, DHX30, FMR1, USP10, NXF1, APOBEC3C, SNRPC, HNRNPA3, PAN2, U2SURP, EWSR1, ASCC3, ZFR, RPL10, PABPC4, SNRPB2, SNRPA, CAPRIN1, SNRPF, HNRNPD, COIL, RPL14, RTRAF, G3BP2, LARP4, WDR6, DDX1, ZCCHC8, RBM7, DHX57, NKRF, CPSF1, PRPF6, SYNCRIP, NPM1, KRR1, TOE1, SMN1, ASCC1, NOL8, FIP1L1, HELZ, ZCCHC3, AKAP8, ASCC2, LARP1B, RBM39, RPS29, ATXN2, ELAVL2, RBM6, NOLC1, LARP4B, PRKRA, FXR2, LIN28B, NOL6, LARP1, MKI67, TOP3B, SRSF9, AVEN, PTBP3, GEMIN4, RPS4X, MYBBP1A, GAR1, FUS, DHX15, NUFIP2, DKC1, HNRNPDL, RBM17, RPS12, NOC4L, WDR33, SEH1L, MSI2, IGF2BP3, RBM14, CHERP, BCKDK, FXR1, GEMIN2, YLPM1, KHDRBS1, DHX36, CPSF6, HNRNPR, TSLIG3A, TRIP4, SNRPG, FAM120C, ATAD3B, RPS3A, PURA, ZC3HAV1, URB2, DDX52, NCOA5, IGF2BP2, DDX5, RBM15, RTCB, RBM10, CASC3, URB1, MRPS27, MOV10, HNRNPH2, VIRMA, MTERF3
Column: mmc1.xlsx-overlap_with_other_FUS_datasets-IP_Reber_et_al
Caption: Table S1. Details of stress granule and mutant FUS assembly core proteomic datasets and their comparison with public datasets

Genes (63): HNRNPD, KHDRBS1, TIAL1, SLC25A11, SAFB, KHDRBS3, KHSRP, DDX54, SYPL1, PRC1, NCOA5, PSPC1, TMPO, U2AF1, NKRF, DHX36, RBM15, RBM39, MTX2, SNRPC, SLC25A1, MSI2, NXF1, POLDIP3, RBM14, FAM120C, COIL, NOLC1, RBM10, RBM25, ASPH, FXR1, RBM17, HNRNPDL, SRSF9, DKC1, SAMM50, MKI67, SNRPA, CPSF7, DDX52, U2SURP, HNRNPR, FIP1L1, FUBP3, SYNCRIP, CHERP, FUS, HNRNPA3, YLPM1, DAZAP1, ADAR, HNRNPH2, GAR1, PPP1CA, SRSF7, NUMA1, CPSF6, RBM6, EWSR1, DDX5, BRIX1, RPN1
Column: mmc1.xlsx-overlap_with_other_FUS_datasets-Droplet_Reber_et_al
Caption: Table S1. Details of stress granule and mutant FUS assembly core proteomic datasets and their comparison with public datasets

Genes (41): EIF3B, SYNCRIP, NUFIP2, RBM14, HNRNPR, XRCC5, SRSF7, UPF1, HNRNPA3, KHDRBS1, TSLIG3A, DHX30, G3BP1, G3BP2, DDX5, NCBP1, CAPRIN1, DHX15, DDX1, PABPC4, TMPO, LARP1, ELAVL2, NUCLEOLIN, MAGOH, FMR1, RFC2, EIF3C, FXR2, RPS4X, SNRPA, RPS3A, MOV10, RFC1, PRRC2C, SF3B3, FXR1, DHX36, FUS, RFC4, SF3A1
Column: mmc1.xlsx-overlap_with_other_FUS_datasets-Blokhuis_et_al
Caption: Table S1. Details of stress granule and mutant FUS assembly core proteomic datasets and their comparison with public datasets

Genes (76): CKB, EIF3H, KHSRP, SNRPC, CAD, EIF4B, PRMT5, HNRNPR, SMN1, RUVBL1, DNAJA2, RAVER1, DRG1, NACA, EIF3B, WDR77, EIF3L, RFC2, RPS3A, DDX5, RFC1, EIF3F, EIF4G2, HSP90AA1, SF3A1, EIF2S3, UPF1, IGF2BP3, EIF3A, EWSR1, RBM14, NOLC1, XRCC5, SF3B3, RPS4X, HSPD1, FIP1L1, FAM120A, AIFM1, SND1, SNRPA, DNAJC10, GEMIN4, MRPS27, SEC16A, CPSF1, PEG10, RARS1, EIF3C, RPL14, SNRPG, LARP4, STRAP, LARP1, NPM1, G3BP1, EIF4G1, TOE1, PHF5A, GEMIN5, YTHDF2, EIF6, FUS, HNRNPD, NSUN2, NUCLEOLIN, RPL6, RPS24, SYNCRIP, DHX36, EEF1G, EEF2, ZC3HAV1, EIF3I, AIMP2, RBM39
Column: mmc1.xlsx-overlap_with_other_FUS_datasets-Sun_et_al
Caption: Table S1. Details of stress granule and mutant FUS assembly core proteomic datasets and their comparison with public datasets

Genes (54): RPL23, DDX1, ACIN1, RPL38, EIF3D, FARSA, RPL34, FASN, MIF, HSP90AA1, RPS24, FUS, EWSR1, RPS23, CCT3, RPS4X, ACP1, RBM3, AIMP2, YWHAE, UQCRC2, CPSF6, U2AF1, CAPZB, FXR1, CLTC, DNAJA2, EIF3G, PPA1, HNRNPD, TCP1, SYNCRIP, NPM1, ANXA2, EIF3I, EIF3H, EIF4G1, DSTN, FLNB, EIF3C, SPTAN1, GNL3, RCC2, SND1, YLPM1, MYL6, RPN1, CCT2, EIF3F, PRDX4, EIF3B, EEF1G, DDX5, CCT8
Column: mmc1.xlsx-overlap_with_other_FUS_datasets-FUS_WT_Kamelgarn_et_al_2018
Caption: Table S1. Details of stress granule and mutant FUS assembly core proteomic datasets and their comparison with public datasets

Genes (51): SYNCRIP, RPL23, FARSA, PPA1, EIF3D, RPS23, SND1, EIF3I, HNRNPD, MIF, FASN, FLNB, EIF3B, FUS, HSP90AA1, EWSR1, UQCRC2, CPSF6, FXR1, EEF1G, CCT2, CCT3, RPS4X, RPL38, EIF3C, RTCB, CAPZB, PRDX4, U2AF1, EIF3A, ANXA2, AIMP2, SPTAN1, RPL37A, EIF3F, CAPRIN1, RPS24, RBM3, DDX5, CLTC, RCC2, NPM1, RPL34, RPS12, CCT8, RPN1, YLPM1, ACIN1, KHDRBS1, TCP1, YWHAE
Column: mmc1.xlsx-overlap_with_other_FUS_datasets-FUS_P525L_Kamelgarn_et_al_2018
Caption: Table S1. Details of stress granule and mutant FUS assembly core proteomic datasets and their comparison with public datasets

Genes (31): ZC3HAV1, SNRPA, DHX36, SNRPG, MRPS27, HNRNPR, RPS4X, YTHDF2, LARP1, TOE1, NPM1, FUS, FAM120A, RBM14, LARP4, RPL6, EWSR1, RPL14, UPF1, GEMIN4, CPSF1, NOLC1, RBM39, RPS3A, DDX5, SYNCRIP, FIP1L1, HNRNPD, SNRPC, SMN1, IGF2BP3
Column: mmc1.xlsx-overlap_with_other_FUS_datasets-Basal_human_FUS_interactome_overlap_IP_Reber_et_al_and_Sun_et_al
Caption: Table S1. Details of stress granule and mutant FUS assembly core proteomic datasets and their comparison with public datasets

Genes (11): EWSR1, CPSF6, KHDRBS1, RPN1, U2AF1, HNRNPD, YLPM1, FXR1, DDX5, FUS, SYNCRIP
Column: mmc1.xlsx-overlap_with_other_FUS_datasets-Aggregated_FUS_overlap_Droplet_Reber_et_al_and_Kamelgarn_et_al_2018
Caption: Table S1. Details of stress granule and mutant FUS assembly core proteomic datasets and their comparison with public datasets

Paper: PMC8799889
